Paper: PMC12834943
Source: Rummagene, which extracts columns of genes from supplementary tables. Genes are given as human symbols even where the study used another organism, and not in the table's order.

Column: 41598_2025_33479_MOESM10_ESM.xlsx-IPA_Output_E18-Upstream_Regulator
Genes (328): ACTN4, AFF1, AIP, ARID1A, ARID4B, ARNT, ARNT2, ASCL1, ATF4, ATN1, ATOH1, ATOH7, BACH2, BARD1, BCL11A, BCL11B, BCL6, BCOR, BHLHE22, BHLHE40, BMI1, BRCA1, BUD31, CCND1, CDX2, CEBPB, CLOCK, CNBP, COPS5, CREB1, CREBBP, CREM, CTNNB1, CUX1, DACH2, DLX1, DLX2, DMRT1, DMRTA1, DNAJB6, E2F1, E2F2, E2F3, E2F4, E2F6, EGR2, EGR3, EHF, EOMES, EP300, ERG, ESRRA, ESX1, ETV5, EZH2, FEV, FEZF2, FOS, FOXA1, FOXA2, FOXC1, FOXC2, FOXD1, FOXD3, FOXE1, FOXK2, FOXM1, FOXO1, FOXO3, FOXP1, FOXP3, FOXR2, FOXS1, FUBP1, FUS, GATA1, GATA4, GATAD2B, GBX2, GLI1, GLI2, GLI3, GLIS3, GRHL2, GSX2, GTF2H4, GTF2IRD1, H2AX, HAND1, HDAC2, HDAC3, HDAC6, HES1, HIC1, HIF1A, HMG20A, HMGA1, HNF1B, HOXA10, HOXA5, HOXA9, HOXC6, HOXD10, HOXD13, HOXD3, HOXD9, HSF1, HTATIP2, HTT, ID1, ID2, ID3, ID4, IKZF1, IKZF3, ING1, IRF2, ISL1, JARID2, JUN, KCTD1, KLF10, KLF16, KLF2, KLF3, KLF4, KLF5, KLF6, KMT2D, L3MBTL2, LDB1, LEF1, LHX5, LHX6, LMO2, LYL1, MAEL, MAFA, MAX, MBD2, MECP2, MED1, MED13, MEF2C, MEIS2, MEN1, MEOX2, MGA, MITF, MLX, MLXIP, MLXIPL, MNX1, MRTFA, MRTFB, MTA1, MTDH, MXD1, MYB, MYBL2, MYC, MYCL, MYCN, MYOCD, MYOD1, MZF1, NANOG, NCOA1, NCOA3, NCOA4, NEUROD2, NEUROG2, NEUROG3, NFAT5, NFATC2, NFE2L2, NFIB, NFKB2, NFKBIA, NFYA, NFYB, NKX2-1, NKX2-3, NKX3-1, NOCT, NOTCH1, NOTCH3, NOTCH4, NPAS1, OLIG1, OLIG2, PAX2, PAX3, PAX5, PAX6, PAX7, PAX8, PBX1, PDX1, PHF6, PIAS1, PITX2, PKNOX1, PLAG1, POU2AF1, POU2F2, POU4F1, POU4F2, POU5F1, PRDM1, PRDM15, PRDM16, PRDM5, PRDM8, PTF1A, PTTG1, QKI, RAD21, RAI14, RB1, RBL1, RBM14, RBM39, RBPJ, REL, RELB, REST, RFXANK, RREB1, RRP1B, RUNX2, RYBP, SALL4, SATB1, SATB2, SHOX, SIAH2, SIM1, SIN3A, SIN3B, SIRT1, SKIL, SMAD3, SMAD4, SMAD7, SMARCA4, SMARCB1, SMARCC2, SMARCD2, SMARCE1, SNAI1, SNAI2, SND1, SOX10, SOX11, SOX12, SOX2, SOX3, SOX4, SOX7, SOX9, SP1, SP3, SPEN, SPZ1, SREBF2, SRF, SS18, STAT3, STAT4, STAT5A, STAT5B, STAT6, SUPT5H, TAF4, TAL1, TARDBP, TBP, TBX18, TBX2, TBX3, TBX6, TCF12, TCF20, TCF3, TCF4, TCF7, TCF7L1, TCF7L2, TDRD3, TEAD2, TEAD3, TEAD4, TERF2, TFAP2A, TFAP2B, TFAP2C, TFDP1, TFDP2, TFE3, TFEB, TOB1, TP53, TP63, TP73, TRIM28, TRRAP, TSHZ3, TWIST1, TWIST2, VAV2, VHL, WDR5, WT1, WWTR1, YAP1, YY1, ZBTB17, ZEB1, ZEB2, ZFHX3, ZFP91, ZFPM1, ZIC2, ZNF202, ZNF217, ZNF32, ZNF507
